Paper: PMC7571259
Gene lists read by software from the paper's tables and supplementary files (Rummagene). Names were converted to human gene symbols, whatever the organism studied; row order is not kept.

Column: NIHMS1606665-supplement-2.xlsx-Supporting_Tabel_2-Unnamed_1
Caption: the physicochemical properties of 27 chemically diverse RNA binders from Inforna9 and the literature (**Supplementary Table 1**)
Genes (18): BBS9, C12orf57, C2, C3, C4A, C5, C6, C7, C9, CD82, CKLF, ID1, NUCLEOLIN, PLAC8, POLR3G, POLR3H, SUPT20H, TBL1XR1

Column: NIHMS1606665-supplement-2.xlsx-Supporting_Table_7-Supporting_Table_7_Summary_of_modulated_VEGFA_associated_proteins_identified_from_proteomics_analysis
Caption: the physicochemical properties of 27 chemically diverse RNA binders from Inforna9 and the literature (**Supplementary Table 1**)
Genes (32): ARF1, ARL1, CDK9, DAB2, EIF3A, GOT2, GRB2, HHIP, HMGB2, IQGAP1, ITGA6, MCM4, PPP1CA, PPP2R5A, PSMB2, PSMB4, PSMC1, PSMD1, PSMD12, PSMD3, RAB13, RPL14, RPL23, RPS6KA3, RRM1, SKP1, WASF3, WTAP, XRCC5, YWHAG, YWHAQ, YWHAZ
